Paper: PMC11577086
Gene lists read by software from the paper's tables and supplementary files (Rummagene). Names were converted to human gene symbols, whatever the organism studied; row order is not kept.

Column: DataSheet1.CSV--target_symbol
Genes (1872): CNN2, LZTS2, GIGYF1, SMC6, SPTBN1, ARHGAP12, NPEPPS, RNF114, PTPRD, UBR5, DUSP1, MAPK14, PPP3R2, STIMATE, SF3B4, PPM1D, SHB, CCDC150, C2orf69, FGF7, TMEM87B, TIMM17A, FHAD1, NME9, ABCA2, CCT6A, ZNRF3, CNOT6L, CTNNA1, ORC5, ONECUT2, NCOR2, SLC39A1, ZXDC, AK2, WNT4, CHCHD6, WNT5A, SGPP1, PDK1, STXBP4, EPB41, WTAP, SERTAD1, CAGE1, DDX19B, RBMX, FAM117B, RUFY3, CLIC2, TYW5, RGPD8, MTPN, ESYT2, GCLC, AOX1, GDI1, NOTO, RGPD1, SCARA5, SELENOI, ZC3H7A, HK3, CAPN5, CTBP2, NPAP1, TLCD3A, MEIS1, PDIK1L, PAIP2, PDE1A, BMP2K, KCNN4, LTBP1, EPHA7, TMEM220, CHCHD3, PIP4K2B, ID4, TMEM260, DYNC1LI2, SLITRK5, RALGPS2, PROX2, PEX5L, PCNP, PRKAB1, SLTM, OCRL, MAEA, SNCA, CDHR3, CPLX2, SNX18, ATP6AP2, ZNF618, FGL2, PAM, ZNF789, TUBB1, FXR2, GABBR2, TK2, NFYA, PPIP5K1, FAM199X, COX7A2, MRPL9, CCDC7, GLIPR1, MIGA1, SRGAP2, NAGS, COL8A1, TLN1, SFMBT2, SLC5A3, MRPL35, IFT70A, HS3ST5, TMSB4Y, TTN, PBX2, GPX6, EGLN2, AQP1, TCIM, ZNF704, MICAL3, ARFGAP3, SMARCA2, SRSF2, S1PR3, CILK1, TAFA5, ARL5B, METAP2, GRIN1, QPCTL, BCL2L2, GNAT1, RIC1, C1QTNF5, SP1, NLE1, PPP2R5E, UCK2, SLC4A1, CRISPLD2, SRSF10, CYRIA, FBN2, SCN7A, TLL2, BBS4, ADRA2B, PPP1R12C, MYH9, RGPD6, P2RX7, PPP2R2D, SLC1A2, CD200R1, CYP1B1, PCLO, ADAMTS19, FPGT-TNNI3K, CACNA2D4, RBMS1, KBTBD4, ZSCAN16, DDX3X, ZNF81, RNF19A, TMEM213, SGSM1, DCP1A, MCCC2, DKK2, RWDD2A, MEI1, KLHL42, DUSP7, PRPS2, RING1, SLC25A38, ZNF740, SLITRK4, PRPF39, CD47, ZC2HC1B, SLC30A5, NFRKB, METTL18, ARF6, WDFY3, HYOU1, GZF1, GSTP1, SMPD4, STARD13, BACE1, NPIPA8, RGPD5, PTPRT, TSPAN6, SUPT16H, NSRP1, HAUS2, RANBP2, PTPA, OTUD3, ARPC1A, CAP1, TOR1AIP2, NLGN4Y, NKX2-2, ATRN, PCDHGA2, ARMC1, TMEM135, NHSL3, AVIL, SH3TC2, PPIL2, PITPNM2, ASNS, ETF1, LZTFL1, JAZF1, ORAI2, MLLT3, ZNF662, CASP2, TFG, LRBA, TRIM17, IKZF2, POFUT2, ZNF654, TBC1D24, DUSP5, CNTNAP1, PGPEP1, UBE2Q1, MGME1, MAFG, MANEA, HOXA9, MED8, TSPAN15, SLC35F5, MMP8, POLR2J, MOK, BHLHE41, NOX4, POLR2A, ANAPC1, DNAL4, POU2F2, NUP160, IQCF2, TWIST2, TRERF1, ARFGEF1, MYO1B, PLET1, SLC6A1, FBXL20, SLC8A2, PHF3, SLCO3A1, OTUD5, MINAR2, NTNG1, TRIM33, MTSS2, CYB5A, ATG4D, CD86, USH1G, TFDP2, LARP1, PHACTR4, CNNM4, FBXL2, SLC6A6, BCORL1, AGO1, ANTXR2, CDX1, GRM5, REPS2, MIEF1, UCP3, SPRTN, CNOT1, ALDH5A1, OTX2, THNSL1, GDAP2, UBE3D, PITX3, KDM7A, PTPMT1, PCDHGC4, LRP1B, BICC1, ARID3A, RFC4, NCALD, CCDC167, SEC22A, TGFB2, FOXJ3, FAXDC2, UBFD1, EEF1AKMT3, B3GNT2, CLIC4, CDC42, MKRN3, KIAA0753, FAT3, RICTOR, NEXMIF, NCOA6, EDARADD, FGFR1, FAM204A, INTS6, AMMECR1L, ZNF69, PCDH15, DENND5B, TMEM100, DEK, CD44, SETBP1, ANGPTL8, SOX13, SLC6A20, CLCN6, USP53, GCH1, CDCA8, ENC1, ZC3H11A, SLBP, PCDHGC3, IRF2, SCG2, CD300LB, SLC16A6, TRIQK, CAST, CNNM2, ENTPD7, L3MBTL4, RBMS3, ARSJ, CEP104, FSHB, HIPK2, HAPLN1, GFRA1, JAK2, DYRK4, ERC2, ARPC5, CDH10, NEK1, NME4, BPNT2, ITGA1, FAM193B, MARF1, PLEKHA2, NFIA, PSMD5, TRAPPC10, MED12L, CCDC186, ELOVL4, ATRX, RNF168, ZC3HAV1, SLIT2, BDH2, SLC68A1, CHD2, RPS6KA3, PXYLP1, AP2M1, MMP23B, UBR7, GAD1, FBN1, UBR2, SLC39A10, ESYT1, MUSTN1, LDLR, KCNIP1, ANKRD50, ADAR, CPNE3, CRTAM, TPD52, SH3GL2, NLGN2, FOXG1, VAPB, ELAPOR1, ELAVL1, GCNT2, WBP2, AIRE, IGF2BP2, DRP2, AZIN1, TMEM65, HOXD1, SCN2A, GMEB1, USF3, ACTR8, HIVEP2, ZPBP2, LRCH4, SVOP, LIN7C, NRP1, CAPN7, SERP2, PRDM16, MAP3K2, CKAP4, AGTPBP1, PIK3C2A, ALK, GNB4, EEF1AKMT2, HOXD3, ZBTB4, GPRIN3, CCT3, SLC25A39, PDE1C, EZR, RASGRF2, PAPLN, RCL1, DLK1, FBXW11, TGFBR3, MARCKS, RSPH10B2, UBE2J1, FCSK, TPRG1, CALM1, PDE11A, NTRK3, NSUN3, CELF4, CAMKK2, RBM15B, ZNF513, MSH6, CACUL1, MXD3, AAK1, EYA1, MYOF, FOXC1, UQCRB, CNOT9, FAM53C, NEBL, GBP3, CCDC25, PTK2, EFNA2, GRID2, MEST, NAA60, TDRD6, ADH1B, TNRC6B, LRRC8C, FAAP100, SETD5, ABHD5, YLPM1, KIAA1549, RPS6KA6, IFIT2, APPBP2, DCUN1D4, IL24, DOT1L, MRFAP1, CD33, NR6A1, SPCS3, ZFHX4, AQR, THUMPD3, ZNF436, AKAP9, TEFM, FREM2, UHRF2, LRRC7, EXOSC9, ASB1, EIF4A2, ZBTB35, DHDDS, COL1A1, TMEM170B, MOB3B, TSNAXIP1, TPSAB1, TMEM167A, DESI1, VANGL1, NDRG1, CAV1, GSK3B, FAM13A, KCNQ4, TMPRSS11F, SYNGR1, PDXK, ERBIN, WDR48, H2AJ, CTXN2, SIX5, NHERF4, YIPF4, CIBAR1, ATP2A2, ESRP1, SLC30A9, NIPAL4, ATP6V1C2, MCL1, SLC7A8, MXI1, PTPRQ, SEPTIN9, CD200, LPP, SESN3, ECEL1, GPM6A, PLEKHA6, DCAKD, ATP13A3, LIN28B, PFKL, SLC33A1, EHD3, LARS2, KIF3C, PCDHGB7, IFIT1, PACRGL, IQGAP2, BNIP3L, VPS13B, MAML1, XPO1, CGGBP1, ZSWIM6, COL4A3, ARHGAP17, DNAAF9, DCAF6, GIN1, CEP85L, HCAR3, AFF3, SYT9, PURB, TECRL, ZBTB8A, FRMPD3, LRIG3, EPB41L2, ST3GAL3, NPL, NDC1, GRM8, LAMB3, GPD2, GOLGB1, PMPCB, IQGAP1, LETMD1, PLA2G2C, NEUROD1, PRTG, TMEM200B, HYCC2, LPAR3, RRP15, KCTD2, CACNA1B, PPFIA3, RBM4, CSNK1G3, CSF2, ZMIZ1, SMIM14, MEIS2, ADCYAP1, RAB14, ZFHX3, CMTM1, XXYLT1, FAM117A, ACAT2, LHFPL6, ANK2, LANCL2, PTCHD1, NELL2, LHX5, UNK, ATP7A, SLC41A2, UNC13A, XPR1, ARL11, TLCD4, TEAD1, MGA, EZH2, PTPRB, ZNF48, CSNK2A2, CTHRC1, MTX3, POU4F1, QKI, SUPT7L, SLC14A1, SPRED2, STK4, PRDM6, MMGT1, SPX, ZC3H18, PALLD, ZNF362, ACTR1A, ARHGAP9, SLC25A36, NR3C2, TRAF3, JAK1, USP26, AQP2, ZNHIT1, NR3C1, FUCA1, RAVER1, SYNRG, DCBLD1, FST, SULT1C2, ENPP3, CTTNBP2, RIMS2, TTC24, DHX30, TIPARP, PCDHGA1, XPO4, MAT2B, EAPP, FOXP2, TBL1X, DLGAP3, PI15, UBE2Z, DRC4, PITPNB, NFU1, NID2, FJX1, SLC25A42, COL25A1, RTP1, SRGAP3, MRTFB, EBF3, NRG3, CHST8, KCNJ14, GPM6B, PCDH12, C1QL1, CYFIP2, ZC3H14, COL27A1, FOXO3, KIAA0825, RAB11FIP4, DLGAP2, PAX5, PCDHGA9, DST, LACC1, PDCD4, YPEL2, PAN3, ACSM6, BAZ2A, MOB1B, HIP1, CLTA, SHISA5, TEX2, ANKRD13A, NFAT5, COL5A2, SUDS3, MOSMO, SEPTIN4, MSL2, SMCHD1, PLCZ1, ZNF141, FBXL17, PPP2R1A, PER2, TOB2, GCA, HCAR2, SMARCD1, PRAF2, ZNF664, PRKCZ, ZKSCAN5, TTYH3, VPS4B, AP1S2, PXDN, SPTY2D1, TTPAL, DNAH3, ELF2, RHOQ, SIRT1, ELP5, TRIM55, PPP2CB, PICALM, SDK2, UBE2K, SLC5A11, KIF15, GPR158, ADORA1, C18orf54, MINDY2, MRC2, KPNA6, RAPH1, FOXL2, GPR65, SEC14L2, PPARG, MAX, TDRKH, DRD5, TFAP2B, CDRT4, LRRC36, CSMD3, FHIP2A, PNPLA2, MACO1, DENND11, ATP2B3, DOLPP1, NR5A2, TMEM184B, ITGB4, COL19A1, POLR1B, SCNN1B, ZFP90, TRAF3IP2, TMEM70, FAM156B, SNAP25, CCSER2, ARL13B, TTLL7, CHST7, RFXANK, MMP14, CSNK1G1, FAM43B, SLC30A7, GLS2, NFS1, TPSB2, IL12RB2, CCDC50, PERP, CAP2, LPIN2, RABGAP1L, TRAM2, VPS13C, RUNX1T1, LCE1C, POU2F1, FMN2, DDHD2, FAN1, C1orf216, PHF21B, TENM1, NCBP3, FUT8, CFL1, DIAPH2, USP7, ABHD12B, RNF145, BRAF, GRIA2, UTP25, FBXL7, CORO1C, WHR1, IL6ST, DDB2, CHST3, VAMP2, RUNX2, PCDHGA5, YTHDF3, NKAIN3, CUX2, IP6K1, ARF3, B3GNT9, CMPK1, TAGLN2, RARG, ADCY6, SPEG, AK5, SLC35F2, MDGA1, SDR16C5, ZBTB7B, TCAIM, GEM, NCAM2, DELE1, PAPSS2, PRDM1, NR4A3, FOXQ1, DDIT4, DBF4B, PCGF6, FURIN, ZSWIM8, DMXL1, FLT3, ABCG4, GABBR1, VASH2, SCN1A, HNRNPDL, CHPT1, NOP58, C4orf46, SAMD9, GABARAPL1, RANBP10, DGKG, PVR, LPGAT1, HOXB5, RNF175, ADAMTS5, RAP1GDS1, AP1AR, SEPTIN8, ZNF146, ZYG11A, ARL6IP1, HEXIM2, FBXO42, TNN, DNAJB1, UBIAD1, STX6, MYH1, TLE1, RAPGEF6, NUP205, TM9SF3, KNL1, CDK5R1, RPS17, MTCL3, ADAMTS9, HMBOX1, FARP1, YBX2, SPRN, GTF2H1, SEPHS2, DYRK1A, MED14, CETN3, ADCY7, WDR33, PCDH19, NKAPL, MTA1, ZNF385A, ZKSCAN1, MTURN, ZNF322, ICE2, MYB, ARL3, RFX3, MSN, PAOX, RASGRP1, ZNF135, EFEMP1, GARNL3, GLRX, NBPF11, KIAA1958, MSRB3, GNMT, SQOR, PLCL2, CHD3, OSBPL11, NCOA7, C2CD2, EFHC2, PITPNM3, TYK2, RARB, RAP2C, MINAR1, DDX39B, ARHGAP24, GABPB2, SPOPL, ZFYVE9, PDXP, SULF1, IFRD1, TOP6BL, DSCAML1, SCN2B, TAOK1, CCDC30, RPS14, COL21A1, MID2, ILDR2, UBA2, SLC10A7, SLC12A9, JUP, MFSD6, AFTPH, USP32, MRGBP, CBX6, EPS15, WDTC1, HSD17B3, TMEM273, VAX1, SYT2, AUH, ITGB3, ZNF280B, RFX6, ARL10, MITF, RETREG1, DMAP1, KANK3, GZMM, CDIP1, DPM2, POLR2D, IKZF1, PLEKHA3, PLAGL2, RBMXL2, NR2F2, FSCN1, GGT5, COX7C, TMEM150C, CRK, NPTX2, TSPAN18, SLC9A2, ANKRD28, SP3, NPIPA5, GNAI3, DMXL2, LAMP2, PDE10A, AFAP1L2, MDGA2, LHX9, ABCC1, ANK3, PFAS, TMEM86A, ST8SIA1, ADRB1, PSD3, SAMD5, JHY, PLEKHA8, EEIG2, TPD52L1, CCDC117, GBA2, PIGA, BTBD10, PPP6R3, TRMT13, RAB27B, KIF21A, PKP4, ABCD2, VEGFC, EYA4, TMOD3, STK3, EMP2, DLAT, RC3H1, ZNF354A, SLC5A12, YRDC, CAV2, ANKEF1, ZNF341, PLXNA2, UNC80, CPEB2, PPP2CA, TMX4, KCNK10, ZNF469, ABL2, MAN1A2, DSTYK, ERP44, TFAP2D, MIER3, PAPOLB, ZNF580, HSBP1, TMEM212, PDCL, SMC2, COL6A3, CASC3, CHP1, SLC35G3, ZNF263, PAWR, GLOD4, PPARGC1B, GPR137C, PIK3CD, TPM4, TCF7, GIMAP4, SHBG, ESRRG, IGF1R, PCDHGB6, U2AF1, GMCL1, MIPOL1, MAP1A, GDF11, VAT1, CCDC88A, PHIP, ABTB3, MTF2, TRO, PCDHGA11, MACC1, PTH1R, SMURF2, COL6A2, ENPP5, HAUS5, PSME2, SIGLEC8, MAML3, PHF19, RNF138, VDAC3, ZSCAN29, TAX1BP1, PTPRO, PGAP1, PDE8B, PTGFRN, CTSE, FGF1, BCL11A, PRRX1, LRRC49, HNRNPLL, TUBA4A, OGDHL, PTPRK, PTPRZ1, ADPRS, SOBP, GXYLT1, TRMT9B, GAS2, MAP2K4, PCDHGA12, EEA1, RPL17-C18orf32, PFN2, PIP4K2A, HDAC6, IPPK, ATAD2, LRP5, KLRK1, ARHGAP39, NCAN, JDP2, SPTLC2, IRS2, SEC14L5, USP34, DOCK8, FCAMR, BICD2, LRRCC1, TRIM56, EIF4B, XYLT1, SUMO1, MPIG6B, KCNJ13, COL13A1, KHDRBS1, EFNA4, RFT1, NWD2, SENP1, PTBP3, PRDM12, ZBTB10, TNRC6A, MBNL1, MOB3A, YIPF5, FNDC3B, NEDD4, SLC23A2, DCC, OLIG3, B3GAT2, ZHX3, VAMP4, KIAA0232, ZNF395, RALGPS1, PITPNA, RNF44, GID8, ZNF710, TOR2A, KDM2A, BRICD5, ARFIP2, NTAN1, RSRP1, SH3RF2, ATG4A, ZNF423, ALPK3, LPL, CDKL3, ZIC3, EBF2, MRFAP1L1, RAI14, ADCY5, POU6F2, FBXO24, PCDHGA6, EEF1A1, MTMR4, KMT5A, SLC4A8, PYDC1, NAPG, ARHGAP8, HELLS, PCDHGC5, FAM222B, PREX1, ATG16L2, OSBPL7, RTN4RL1, GRM7, ARHGEF2, TRDMT1, ALDH8A1, SMURF1, FADS1, RBM23, RAB34, GLS, TMEM158, OSBPL9, SIMC1, SDC2, SYNJ1, SPRR2A, DCAF13, JMJD1C, HSPA13, TMEM128, EMD, TBC1D30, SCOC, LRRC58, OTUB2, SERBP1, ZNF236, ICA1, PCDHGA10, EPM2AIP1, RNF38, TNRC6C, TMEM17, GNAI1, GOLM2, TBPL1, TOP1, CTSV, EVC2, SESN1, VAMP3, MPZ, SKA3, ELOVL7, CNRIP1, ST8SIA3, CDK6, SYNPO2L, SLC27A4, SETD6, SOCS2, SACM1L, NR2C2, AGRP, CACNG2, TENT5C, HIC1, CSPG4, ACVR1C, RAB6B, SPRYD4, TTYH2, ADAMTS2, HORMAD2, FBXL19, SLC31A2, RAB5C, TRPM1, PPM1H, MITD1, CALU, ZBTB38, WASF2, CDK8, KMT2E, FRMPD1, RBPJ, LDLRAP1, PHF20L1, DZIP3, PIKFYVE, PKNOX1, ZBTB14, PTMA, CNP, KIAA1210, SNAP23, SLC22A7, IFT20, EPHB4, PCDH17, PIGZ, ERC1, CHIC1, KLHL2, PLEKHM3, PHTF1, EPOP, DCLRE1A, CCNC, RIMS4, NFIB, LDOC1, USP6, DLG2, ENTPD5, TGOLN2, ASH1L, CTNNBIP1, ASPHD2, CELF2, BBOF1, WDR81, DBX2, POLE4, ARMCX2, SRSF6, TVP23C-CDRT4, ZIC1, SUMF1, HLF, WASHC4, AKAP12, IDH1, SNRK, FER, CPLANE2, ARL14, RPS6KB1, KCNJ12, ZSWIM5, CLYBL, BBX, ITGA3, STOM, STXBP6, CTDSP2, TNFRSF10B, DDX6, CASK, WIPI2, TMEM123, MNT, SNX15, ZNF260, FNBP1L, LMO3, PRKCB, TMEM33, CFAP418, TATDN2, SSTR1, ANKRD36C, PAPPA, RAB3C, RANBP9, LRRC28, NKX2-1, SEC61B, NOSIP, EIF3J, GINS2, EPHA4, MECOM, SLC51A, YAF2, AIF1L, USP15, RASSF4, SLC7A2, ITGB8, LONRF3, ANKRD36, NSMCE4A, ZDHHC9, TFE3, KCND3, RWDD3, TULP4, GPR85, PCDH10, SNX1, PRR30, STAU2, ITPRIPL2, NBPF20, SLC24A4, LRRC32, HSP90AA1, SIK2, CMTM5, FOXN3, BID, CDK13, TXNDC5, CFAP96, MTCL2, PNP, SLC30A3, IFT52, CSRNP1, INSR, ORC4, KCTD20, KRT71, ZNF217, METTL27, ZC3H12C, NIPA1, ZNF280C, CUL4A, RSRC2, HEPHL1, SV2A, SOX4, SGK1, LRRFIP1, TXLNA, ZBTB39, KCNS2, VLDLR, OLFM4, SGCD, USP31, CBLN2, IRAK3, EGFR, ABHD16A, FAF2, ATP7B, ANKRD46, MYRF, ANKRD44, PDE7A, CTH, PCDHGB3, WDR6, CACNG4, NSD2, HMGXB3, IKBIP, ARX, TENT5A, PCDHGA7, S100A14, CSTL1, AMD1, GDNF, PPP2R5D, SQLE, SYAP1, SFXN2, TPGS2, GCC2, NT5C3B, LHFPL4, RIMS1, PCDHGA8, RPL23A, RAB30, TTBK1, RBM39, NAA40, BSDC1, TLR7, HYKK, COL5A3, AHNAK, NIPAL3, RORB, DYNLT3, MYH4, CSRNP3, TEP1, MYO9B, DHX32, DPY19L3, LRRC2, NGFR, SLCO1C1, EPHA5, ELF3, SIGLEC1, CBX7, LOXL4, NIPA2, PML, PCSK6, CNKSR2, DAPK2, TAF5L, LGI2, OSCAR, UBE2D2, PCDHGA4, PPP4R1, CLIP1, HIC2, CCNI, KCNK4, GPALPP1, CARF, ANKRD11, COL4A5, CELF5, RDH16, INHBA, ST8SIA6, COL12A1, COPS3, LRATD2, DNAI4, GLRA2, PMP22, SERPINB7, DBNL, ELFN1, TRHDE, TET3, NDUFAB1, CD28, TMBIM6, SLC5A9, CRTC3, HS2ST1, EDEM1, ENPEP, CEP170, FAM13B, IGF2BP3, EXD2, NMT1, CAMSAP2, PTPN3, KLHDC10, VIRMA, POU6F1, DYDC1, KCNMA1, CREBL2, SLFN5, KHNYN, STXBP5, B3GALT2, SFXN5, MMP15, MLXIP, TFAP2A, SYT1, PI4K2A, TAFA1, FLI1, UIMC1, CELF6, ZHX1, MECP2, THRAP3, GALNT16, INSYN2A, PLPP6, PDK3, EIF4E, PTBP2, UNC5C, FRMD5, ARFGEF3, KLHL9, CACNG8, PEAK1, PRELID3B, B3GALNT1, IL1RN, PLXNC1, ME1, GIGYF2, SGMS2, APPL2, SPO11, DNAJC13, ANKRD12, UNC119, GIMAP6, DPY30, HECW1, TENT4B, RB1CC1, KLHL3, PCDHGA3, CHMP4A, TRPM6, PARD6G, NEMF, PDE8A, GALNT8, TRIM13, UST, VKORC1, ERMAP, PCDHGB1, DIO1, LAMC3, BRD4, GRHL2, RAB37, SPTSSA, CERS2, ELMO1, ALG6, BCL2L1, GRTP1, ERMP1, PTBP1, MYCL, SMPD3, STYK1, GLI3, PKD2L1, PIGK, STX5, STARD3, TBL1XR1, ADGRL1, LEPROTL1, FGF14, PHTF2, ATG14, TESMIN, SLC26A7, CXCL11, AP4E1, EXO5, COL4A1, SRF, ARHGEF39, CREBZF, SLC41A1, CEBPA, PTPN22, CAPN15, C11orf24, PRR5-ARHGAP8, SSR3, DMTF1, LASP1, SGTB, PCGF2, BRD10, FLVCR1, PARPBP, VWA5A, TMEM8B, AFAP1, RMND5A, RIC3, PRRT2, TRMT5, XRRA1, KDELR3, DGKB, MAP3K11, ZBBX, RGS3, MRPS2, LIN7A, DPP6, DSG3, TLK1, PTGR3, LRRC46, RALGAPB, PRELID1, USP38, NECAP2, CELF1, TET2, WIPF2, YES1, SEC62, RFC1, OTUD4, DOK1, UBQLN1, GPR108, FOXP1, MS4A8, TASOR, ZEB2, NCKAP5L, MCRS1, MMP16, ARPP21, NDE1, NRIP3, PFKFB3, FRS2, TMCO6, ACACA, STC1, GDI2, C11orf58, BNC2, API5, PPP1R9B, E2F3, SORBS3, XIRP1, MAP1B, LDB2, PBOV1, SCRG1, FTL, UBXN7, KCNA1, ATP6V1A, KRABD5, DLX3, GON4L, ZFHX2, ILRUN, SLC35A2, TYRO3, PWWP2B, FAIM, CREB5, CYBB, RAPGEF5, CUL4B, GLDN, AGBL5, CD2AP, FOXK2, PIRT, FOXP4, USP9X, IQSEC1, RFFL, TRIM44, AGK, NEDD9, VPS54, BEND4, NELFA, TPM3, MTREX, CAMK4, LHFPL2, CCN2, EDN3, ANKRD52, LRP4, NAP1L5, ZNF20, USP46, PAX7, TNFRSF10D, POLH, ATXN3, MMP24, DSN1, SRCIN1, MFSD8, RBMXL1, PFDN2, C5AR2, EIF4A1, PCDHGB4, SLC50A1, ASAP1, BTBD9, MAP3K3, SEMA5B, SH3PXD2B, IFT88, KCTD15, SNX30, GPR173, KLF5, BEST1, CASP14, KCNA6, OTUD7B, DPP10, HMGCLL1, MRRF, HAVCR2, HERC6, SLC25A53, NUP153, PER1, PCDHGB2, SCARB2, CMTM6, EFNB3, ARHGDIA, UNKL, PTPN9, RGS9, RDH12, ZBED2, MSANTD3, SAP30L, E2F7, SPRY4, TMEM121B, BAG4, CYLD, RCE1, RGS6, SRPK1, HLTF, NUS1, CPD, NFATC2, DDX3Y, CTIF, ATOX1, DNAJC3, BPTF, TGFBR1, UBTD2, PTAFR, SNX7, ISCA2, FAM156A, RNASEH2C, LARP6, GGA2, PKHD1, SHANK3, BTBD3, LCORL, KRTAP1-1, KMT2C

Column: DataSheet1.CSV--target_ensembl
Genes (1874): ALDH5A1, PER2, SETBP1, RAB30, PIGK, ELP5, DYNLT3, RNF114, AFTPH, DNAAF9, ORAI2, MOSMO, GLS, PAWR, AQP1, ELF3, NIPA2, SYT2, SERP2, RAB3C, STYK1, SLC33A1, RPL23A, NME9, ZBTB39, SLC35F2, ATP6AP2, LGI2, KIAA0825, PCDHGA11, SAMD5, RORB, CCDC88A, TECRL, MED14, NSD2, SUDS3, PAPSS2, LHFPL6, PLCL2, CNKSR2, SLC5A12, ZMIZ1, CNOT1, DPY30, CACNG2, TMEM100, FTL, DSCAML1, LIN7C, PPP2R5D, RBMXL1, ABCD2, STC1, CASP14, ACTR1A, WTAP, JAK2, MYH4, C1orf216, RASGRP1, PHF19, CHMP4A, TMCO6, GPM6B, COL8A1, PLEKHA8, METTL27, PAPPA, YES1, DLK1, MDGA2, RAVER1, ADH1B, MEI1, PITPNM3, PTPRQ, COL4A3, CHST8, KIAA1549, STOM, CEP170, ELFN1, SLC5A3, GLS2, RBMS3, RB1CC1, NBPF8, CBX6, SPOPL, ABHD12B, DUSP7, ABCG4, GRID2, NAA60, RHOQ, MXD3, LARP1, B3GALNT1, CCSER2, ZSWIM6, SESN1, PTPMT1, MLLT3, SRGAP3, RASSF4, RNF38, PCNP, MTREX, RNF19A, SLC30A7, TRIM55, CSNK2A2, UBE2Z, GGA2, IPPK, PHF24, YIPF4, HSD17B3, HNRNPLL, OLIG3, ZNF81, THRAP3, UNKL, PTPN3, XPO4, VIRMA, ESYT2, NCOA6, TEAD1, CCDC117, NDC1, GRTP1, YBX2, ADAMTS19, COX7C, FAF2, CACNG4, MSL2, THUMPD3, FBXW11, ALDH8A1, ZNF513, LONRF3, CUL4B, EEF1A1, DHDDS, MAP3K11, AQP2, PRDM16, PIK3CD, LDLR, ZNF20, DMTF1, PDE8B, TMX4, PAM, NPAP1, AUH, TASOR, ATOX1, GGT5, KCNJ14, RAB34, CNN2, PACRGL, MAML3, ESRRG, COL6A2, FARP1, STXBP5, IL1RN, SLC8A2, C11orf58, PPP2R2D, SGTB, SYNPO2L, MAP2K4, EYA4, B3GALT2, WIPI2, CAV2, TLCD3A, DLGAP2, MIEF1, USP53, MRFAP1L1, NOP58, TULP4, GCH1, CACNA1B, SSTR1, TNN, CAST, CCDC25, TMEM135, SYAP1, UST, PFKL, API5, DBF4B, ATG14, GIMAP6, CLIP1, MARCKS, NELL2, PBX2, OTUD4, NRP1, ARL11, SNX7, S100A14, PEAK1, AHNAK, NKX2-1, PAX5, GRM7, MAP3K3, UBE3D, CHD3, TYW5, DSG3, MXI1, TSPAN18, PLET1, RUNX2, PDIK1L, DOT1L, TAF5L, NR3C2, NCKAP5L, ZC3H12C, MSH6, SLC7A8, SMCHD1, TENM1, SNX18, CCDC30, GNAT1, AP4E1, STAU2, PER1, SUMF1, MRPL35, GCC2, WDR33, MITD1, FAM117B, ZNF580, EMD, RPS6KA6, ANKRD44, GALNT8, SDC2, DBNL, EXOSC9, MANEA, ZSCAN16, LACC1, PURB, SEPTIN8, FCAMR, PKHD1, MMP16, STK4, TFG, ZNF436, XPO1, CTIF, LTBP1, PCDHGB7, UBE2K, SH3TC2, MED8, NTNG1, IQGAP2, CDH10, CLTA, LZTS2, BBOF1, GNB4, OTUB2, ENPP3, RGS6, IQGAP1, HMGCLL1, MMGT1, MICAL3, ATP2A2, MTA1, SHISA5, ARFGAP3, GRIN1, USP34, ANKRD13A, GEM, CAMSAP2, NOSIP, TNFRSF10D, CSF2, SERTAD1, GID8, ST8SIA3, PMPCB, HDAC6, KRABD5, RRP15, SNX15, ZNF260, C11orf24, OSBPL11, SCARB2, LPAR3, ARHGAP17, BID, TMEM17, COX7A2, NAP1L5, XYLT1, CNNM2, RICTOR, PTBP1, CASK, AVIL, ORC4, KCTD20, WDR48, HAPLN1, PALLD, UIMC1, GLI3, DDX6, PPP4R1, PTPRB, KCNA1, RING1, OGDHL, CHST3, LRP4, ZFHX2, ATG4A, SH3GL2, RC3H1, TOR1AIP2, LCORL, CD33, NR6A1, TAX1BP1, PREX1, ST8SIA6, PIRT, ZKSCAN5, AZIN1, EPHA4, VAMP3, TAGLN2, LVRN, PPP2R5E, GLIPR1, PPP6R3, OSCAR, NBPF9, PTCHD1, ANTXR2, ETF1, FOXC1, SQOR, CELF4, NDRG1, RSPH10B2, CMTM5, GZF1, TIPARP, TNRC6A, IRAK3, PCDHGB6, PDK3, VDAC3, MAX, FAM117A, PML, MTMR4, WDR6, EMP2, TOP1, ONECUT2, USF3, ARMCX2, HAVCR2, CSNK1G1, SMARCA2, ADORA1, IL6ST, FAIM, TENT4B, LZTFL1, NOX4, SLFN5, EBF3, PTPRT, GMEB1, NBPF10, PAIP2, DEK, TTYH2, EZR, MINDY2, TEFM, TTLL7, LIN28B, ZNF618, PCDHGC3, AMD1, NLGN4Y, DLGAP3, COL4A5, KHDRBS1, RGS3, DST, ARF6, CYB5A, RBM15B, TGFBR1, SELENOI, VAX1, CGGBP1, KCNK4, HOXD1, SDR16C5, DOLPP1, ANKRD36C, STARD3, EZH2, WIPF2, NCOA7, CCDC167, CAGE1, NEUROD1, FOXO3, DDIT4, PLXNA2, NID2, LHX5, LRBA, SIGLEC1, SFXN5, GPR108, BHLHE41, TWIST2, SPRR2A, FGF14, C5AR2, PROX2, PITX3, HLTF, TSNAXIP1, MAP1A, SHB, EEF1AKMT3, RWDD2A, AGBL5, WASHC4, PFAS, GSK3B, BRAF, ANKRD46, DSN1, SFMBT2, DHX32, E2F3, MYRF, JAZF1, NSRP1, ADCYAP1, PCDH10, EDARADD, RPS14, PAPOLB, PI15, FOXL2, IRF2, PPP1R12C, GPRIN3, EFNB3, ZSWIM8, DCBLD1, TMEM167A, GPR137C, NT5C3B, SLBP, SPTY2D1, DRC4, CYRIA, POLR1B, KIF3C, MYOF, SPRN, PCDH19, PIGA, PRRT2, MRPL9, SLC6A20, TUBA4A, SGPP1, KLHL2, P2RX7, NHERF4, LHFPL2, ASB1, DYNC1LI2, PBOV1, TRPM6, LPL, TRAPPC10, GDAP2, MMP14, NWD2, TBL1X, EPHB4, MMP15, RIMS4, TGOLN2, FRMPD3, OLFM4, NIPAL3, ZNF395, CDIP1, CTBP2, NDUFAB1, UNK, SKA3, ZNF286A, TMEM184B, CPNE3, CALM1, TRAM2, FOXP1, CTSE, MFSD6, PAPLN, SLC1A2, LRATD2, IFIT1, HSP90AA1, TRIQK, EYA1, OSBPL9, ERBIN, FOXQ1, SDK2, GDI2, VWA5A, PRR30, NSUN3, FSCN1, EEF1AKMT2, MRRF, GCA, STX6, RTP1, LPIN2, TRDMT1, CSMD3, MIPOL1, TTPAL, FAM204A, RNF138, SIK2, NDE1, KCNS2, KNL1, SCN1A, CELF5, XRRA1, CAP2, SPTSSA, FOXK2, NUP160, SPO11, SEC14L5, AKAP12, MYH1, PITPNM2, DCLRE1A, FBXO24, CDK8, KDM7A, PCDH15, MRC2, CSNK1G3, PDCD4, HOXD3, AFAP1, GAS2, ZNF710, EXD2, ELAPOR1, ASNS, SNX1, IKZF1, SPRED2, S1PR3, LRRC49, TET2, FER, ORC5, SULT1C2, KIAA1210, CBX7, KCNQ4, RBMS1, POU2F2, SNRK, ATXN3, SRSF6, NPIPA5, ACTR8, TMEM150C, USP15, ABHD16A, SEC61B, ADRB1, RIMS1, SLC7A2, SMURF1, PCDHGA3, YAF2, SLC25A36, PTMA, CCNI, ARHGAP9, SOX13, RIC3, POLH, TRO, CAPN15, USP6, ECEL1, UBIAD1, KCNN4, UNC119, ZNF280C, UCP3, LARP6, C2CD2, ARHGEF39, NFYA, SGMS2, GPR173, TFAP2B, EBF2, ERC2, IFT70A, TEP1, VAT1, SLC4A8, ATP6V1C2, TRIM56, PPARG, H2AJ, ICE2, RFXANK, DNAJC3, YIPF5, PLCZ1, FXR2, AGTPBP1, BPNT2, NR2C2, ITGB4, MINAR2, CLCN6, LEPROTL1, ZNF146, GABPB2, NR2F2, COL12A1, DYDC1, FAT3, ABL2, TLL2, GLDN, SRGAP2, SENP1, IGF2BP2, ASH1L, ITGA3, NME4, SF3B4, KCNJ13, HEXIM2, ZBTB7B, ENPP5, GDNF, TMEM70, YRDC, SCN7A, FMN2, LAMC3, NCAN, TDRD6, RARB, BTBD10, PDE7A, FGFR1, TMEM170B, CLYBL, GPALPP1, RUNX1T1, CHP1, ZSCAN29, ARPP21, COL5A3, VAMP2, ARL3, PGAP1, GABARAPL1, XIRP1, SMC6, DLX3, SLC4A1, TMEM260, ILRUN, LRRFIP1, ATP7B, COL27A1, SLC25A39, TLCD4, ANK3, MPIG6B, ENC1, BBS4, GNAI3, CFAP418, POFUT2, ZNF322, CSTL1, CD200R1, PCGF2, TRMT13, MTSS2, ADAMTS5, CYLD, NFS1, GDI1, ZNF263, TEX2, DDX3Y, ALK, HMBOX1, SETD5, CDC42, EXO5, SLC16A6, FLT3, RGPD8, ARL10, CCDC186, AK5, PPP2CA, MEIS1, DPM2, CHST7, NFU1, ZNF135, GIMAP4, SMPD3, ZEB2, ABTB3, HYKK, FAM193B, RARG, CD28, CELF6, GIGYF2, FRMPD1, SUMO1, CREBZF, ABCC1, STK3, SLC30A5, VEGFC, MGME1, USP46, NAA40, FGL2, UHRF2, SVOP, DGKB, MECOM, CPLANE2, CHCHD3, TPSAB1, NTRK3, SESN3, WASF2, NOTO, AP2M1, EPM2AIP1, CDK5R1, B3GAT2, COL25A1, ZPBP2, SLC12A9, PDE10A, RBM23, SLC31A2, L3MBTL4, NFATC2, AGK, ZHX3, ZNF740, B3GNT9, MKRN3, SHBG, PTPRZ1, PTBP2, EFNA4, CD44, OTUD5, NR5A2, SLC23A2, NCBP3, FGF7, ARHGAP24, CAPN7, CEBPA, JDP2, NPEPPS, SOX4, HEPHL1, PLXNC1, SAMD9, MYO1B, ZIC3, ATP6V1A, LDOC1, TFAP2D, KHNYN, VKORC1, HMGXB3, GLRA2, DBX2, ZNF664, HOXB5, TMEM158, SLC41A2, ZNF789, TLR7, NIPA1, TRMT5, HERC6, SCRG1, GTF2H1, CMTM6, POLR2J, PLA2G2C, CLIC4, SLC22A7, FAM43B, STIMATE, DNAJC13, KIF15, RASGRF2, PXDN, GSTP1, NPL, MEIS2, RAB6B, ZC3H18, SLC35G3, PIGZ, PPIL2, HECW1, ST8SIA1, GPR65, RAB5C, ZNF341, KCND3, SLC25A42, NIPAL4, MARCHF8, SIRT1, MMP24, LRRCC1, FREM2, MCL1, PCDHGB4, IGF2BP3, FPGT-TNNI3K, LRIG3, DELE1, TMEM33, CTDSP2, RCE1, MSANTD3, AGO1, DKK2, WNT4, RPL17-C18orf32, BNC2, JUP, ZKSCAN1, PTPN9, TMEM273, ARL14, GPD2, ARHGDIA, AMMECR1L, TAOK1, CTTNBP2, TPGS2, CETN3, LPGAT1, LAMB3, KPNA6, REPS2, UBFD1, BTBD3, B3GNT2, MOB1B, SCNN1B, CCDC50, MAP1B, NPTX2, EVC2, ZBTB8A, FNDC3B, CRTC3, PCGF6, BNIP3L, RAPH1, RPS6KA3, PTPRD, ADAMTS2, BAZ2A, ZFP90, ZNF654, IFT88, CRTAM, ELF2, CAV1, TNRC6C, VPS13B, NKAPL, BCORL1, ACAT2, PRR5-ARHGAP8, MYO9B, TFDP2, KCNA6, CRISPLD2, SYT1, DIAPH2, AKAP9, CTNNBIP1, CCNC, DENND11, GOLM2, FCSK, ARMC1, DDX3X, FST, PKP4, MSRB3, UCK2, ANKRD52, ERMP1, FURIN, MYB, XPR1, PIP4K2A, SLTM, SP1, SLC50A1, FBXL19, MTURN, NFIB, FAN1, RNF175, CDX1, PRELID1, UBA2, CDK13, RFT1, RALGAPB, PCSK6, TATDN2, POU6F2, HNRNPDL, DMXL2, MAP3K2, DCAF6, TM9SF3, ATP13A3, RGS9, IFRD1, CREBL2, SRSF10, NEDD4, MIGA1, FLI1, ARID3A, ADRA2B, PI4K2A, KCNIP1, NEBL, IQSEC1, TXNDC5, HCAR2, ARF3, VANGL1, NEDD9, AGRP, SLC35F5, MS4A8, VLDLR, NCAM2, PRKCZ, ERMAP, TMBIM6, ZYG11A, CERS2, IL12RB2, FAM13B, PLPP6, EGLN2, MOB3A, OTUD3, DRD5, STXBP4, TK2, MAEA, IKZF2, CPD, ANK2, MTCL3, DUSP5, HAUS5, RALGPS1, SLC39A10, TLK1, PPFIA3, DYRK1A, ISCA2, PITPNB, LRRC7, ATG4D, ELMO1, TXLNA, ME1, DDHD2, TET3, DNAH3, GLOD4, ZC3H11A, AFAP1L2, NFIA, FOXP4, BEST1, BACE1, DOCK8, CHD2, ZBTB14, NR4A3, MAML1, MFSD8, MTCL2, KRTAP1-1, USP32, NRG3, RGPD1, ZNF362, PCDHGA2, GRHL2, KLHDC10, SV2A, PDXK, WHR1, SGSM1, DESI1, NTAN1, FHAD1, LRRC36, HIC1, EDN3, HIVEP2, EIF3J, TBC1D30, RSRC2, EEIG2, OTX2, RDH12, C18orf54, SRPK1, RANBP2, TMSB4Y, ZNF141, GRIA2, STXBP6, DPY19L3, RMND5A, RGPD5, METTL18, RPS17, LAMP2, ANAPC1, TOR2A, LRP5, SERBP1, PAN3, ALPK3, CMTM1, RAP2C, FGF1, JAK1, TNRC6B, HSPA13, CDCA8, PDXP, FOXG1, EIF4E, SYNGR1, C2orf92, SLC14A1, IFIT2, TRAF3IP2, MAFG, PCDHGA5, FBXO42, FJX1, USP7, TMEM212, SPRY4, CTH, ZBTB10, PTGR3, RBMX, BSDC1, TESMIN, SEC22A, CXCL11, BICC1, TMEM121B, ID4, POLR2A, NPIPA8, ADCY5, PCDHGA4, TRERF1, SCN2A, UBXN7, WDR81, MRTFB, PHF3, FBXL17, TPM4, NBPF14, ADAR, NSMCE4A, DAPK2, PKNOX1, CREB5, CUL4A, RFC4, CKAP4, TDRKH, SLC35A2, TCF7, CNOT6L, CPLX2, NFRKB, PRRX1, DCUN1D4, PAX7, C1QL1, TPD52, SEPTIN9, UBTD2, CASC3, CASP2, ATRX, SEC14L2, MTF2, ARHGAP12, ST3GAL3, EFHC2, HAUS2, MCCC2, NR3C1, PSD3, SIX5, MNT, ABCA2, GINS2, CNNM4, UBQLN1, PRDM1, PITPNA, ESRP1, KCNMA1, C1QTNF5, PCDHGB1, RFX6, PTPRK, CMPK1, PCDHGA6, PHACTR4, CAPN5, ARHGAP39, FAAP100, PLEKHA2, INHBA, PWWP2B, RPS6KB1, RBMXL2, ARFIP2, YPEL2, SOCS2, IDH1, CSRNP3, TTN, ARHGAP8, WNT5A, EIF4A2, AK2, NUP205, ELAVL1, USP38, BCL2L2, ZC2HC1B, ADCY6, PIP4K2B, TMEM87B, DRP2, FAM199X, PCDHGC4, SNAP25, JHY, HSBP1, GCNT2, BDH2, KRT71, CSPG4, PGPEP1, ZXDC, FRS2, ZFHX3, SEMA5B, MYH9, ENPEP, ZNF280B, PHIP, RFX3, ZC3H7A, PLEKHA3, MID2, PCDHGA8, LRRC46, DOK1, TRIM17, PCDHGA7, TFAP2A, CCN2, ANKRD11, HIPK2, ADGRL1, ZNRF3, RANBP9, TENT5A, BICD2, DCAKD, PPARGC1B, TAFA1, CAMKK2, KCTD2, PPM1H, MINAR1, UBR5, GIGYF1, RAB27B, ENTPD5, PRKAB1, DENND5B, GPR85, ARPC1A, GBA2, FBXL2, SLC25A38, SNX30, IFT20, AFF3, PIKFYVE, TPD52L1, EGFR, KANK3, CCT3, UNC80, LMO3, ANKEF1, BRICD5, ARX, PMP22, CHPT1, TTYH3, ADAMTS9, TFE3, CRK, TRAF3, CEP85L, PRDM6, IL24, FNBP1L, AP1S2, BRD10, FOXP2, KLHL42, PYDC1, CD2AP, SLC6A6, SULF1, DDX39B, DLG2, SMIM14, ANGPTL8, GBP3, POU4F1, ELOVL7, SPTBN1, NLGN2, KCTD15, PPP2R1A, ZFHX4, ZIC1, THNSL1, NAGS, UTP25, CD86, OCRL, VPS54, KDM2A, EIF4B, DDB2, CD47, SLC39A1, TSPAN6, CILK1, GMCL1, KIAA0753, ZNF236, MED12L, GABBR2, SNAP23, SLC27A4, MLXIP, GFRA1, AP1AR, PSME2, TPRG1, SUPT16H, PRAF2, PSMD5, ANKRD12, SLC30A3, KBTBD4, SP3, TAFA5, PFN2, NEK1, ITGB8, TMEM213, RWDD3, EPB41L2, DYRK4, C2orf69, TMPRSS11F, FOXJ3, RAB11FIP4, INTS6, BAG4, TGFBR3, PVR, COL5A2, MMP8, EIF4A1, COL1A1, WDTC1, TRIM44, SCOC, FHIP2A, ZBED2, PFDN2, ANKRD28, FAM53C, UBR7, SLIT2, MAN1A2, MGA, LRRC58, RBM4, PPP2CB, PTH1R, SLC5A9, ATG16L2, SIGLEC8, KIF21A, FOXN3, TBC1D24, RAB37, GABBR1, SGK1, METAP2, ASAP1, FAM156A, BEND4, WBP2, NHSL3, BMP2K, CDRT4, GCLC, GPR158, ZBTB38, CLIC2, MIER3, DZIP3, GAD1, LRRC2, E2F7, DPP6, MARF1, ARPC5, CNTNAP1, PCDHGC5, ZNF217, HORMAD2, TTC24, SH3RF2, ATP7A, ZHX1, CACUL1, GNAI1, DCAF13, PHF20L1, EDEM1, DMAP1, TMEM128, PLEKHA6, SLCO3A1, GLRX, KMT2E, ARL5B, CYP1B1, PTPA, ZBTB35, GNMT, NGFR, SPTLC2, IQCF2, CACNA2D4, CTHRC1, COL6A3, C4orf46, PRELID3B, STARD13, CDKL3, CORO1C, NCALD, SLC25A53, SNCA, PTK2, TOP6BL, PTAFR, CNRIP1, TCIM, RNF168, MRGBP, GDF11, CD300LB, NKX2-2, CSRNP1, PCDHGA12, UBR2, VASH2, TYK2, PTPN22, TGFB2, BPTF, EPHA5, DUSP1, CCT6A, SCN2B, MYCL, USP9X, NCOR2, FSHB, TRMT9B, PRPS2, RTN4RL1, MACO1, TRIM33, OSBPL7, PTGFRN, VPS4B, TLE1, MCRS1, HS2ST1, TSPAN15, XXYLT1, GARNL3, PTBP3, TMEM200B, CIBAR1, CTNNA1, SEC62, FUT8, LZTS3, LPP, PCDHGB2, CARF, KCNK10, TMEM220, COL19A1, SCG2, DHX30, RIC1, HIP1, NEMF, TMEM65, ACSM6, RAP1GDS1, CYBB, MEST, LETMD1, CPEB2, SETD6, RNF44, NLE1, ATAD2, TBPL1, SGCD, NKAIN3, PCDHGB3, TMOD3, IRS2, ZNF704, TTBK1, GALNT16, UBE2D2, HYOU1, DNAI4, DDX19B, ZNF662, TRIM13, FAM156B, MMP23B, LRCH4, PPM1D, USP31, MRFAP1, EAPP, RSRP1, RAB14, CNP, U2AF1, EPB41, COL13A1, ZDHHC9, KIAA1958, LHFPL4, MARCHF9, LASP1, SLC51A, HK3, ERP44, INSYN2A, KLHL9, ARFGEF3, CACNG8, AAK1, SLC30A9, PHTF1, RAPGEF6, EPS15, LRRC8C, PPP1R9B, GOLGB1, TNFRSF10B, MAPK14, FUCA1, TENT5C, POU6F1, KLHL3, YLPM1, HCAR3, TBL1XR1, RNASEH2C, FLVCR1, SOBP, HIC2, PARD6G, ZNHIT1, RIMS2, SMARCD1, NRIP3, GZMM, IGF1R, COL21A1, LCE1C, SPCS3, RAPGEF5, SEPHS2, PDE1A, DGKG, SLC6A1, EPOP, PRTG, RFFL, ZC3HAV1, TRPM1, EFEMP1, RNF145, ADPRS, BTBD9, DLAT, COPS3, APPL2, RDH16, EHD3, PNP, CAMK4, GON4L, MTX3, CHCHD6, FADS1, EPHA7, AIRE, RABGAP1L, PLEKHM3, SQLE, UNC5C, PTPRO, PCDHGA10, UQCRB, BCL2L1, ESYT1, POLR2D, SORBS3, APPBP2, PAOX, PICALM, MAT2B, MSN, MDGA1, RALGPS2, CCDC150, ARFGEF1, ARL13B, LHX9, BBX, PPIP5K1, JMJD1C, MECP2, NMT1, PCDHGA1, SMC2, ADCY7, AIF1L, CDK6, VAPB, RETREG1, PDCL, HS3ST5, PERP, CHIC1, UBE2Q1, USH1G, BRD4, KIAA0232, KDELR3, PLAGL2, SACM1L, AQR, SLC68A1, MBNL1, SLC10A7, TOB2, SFXN2, FBXL20, ICA1, SUPT7L, ZNF69, DIO1, FAM222B, PARPBP, ARSJ, TCAIM, INSR, ATRN, CTSV, FRMD5, CD200, PNPLA2, VAMP4, KMT2C, CEP104, SLC24A4, SLC9A2, PXYLP1, SYNJ1, ANKRD36, ITGA1, SCARA5, NUP153, OTUD7B, HLF, QKI, UNC13A, PCDH17, CYFIP2, KMT5A, PRKCB, ARHGEF2, SLC41A1, SELENOF, DCC, ZFYVE9, QPCTL, SPEG, FAXDC2, NFAT5, DSTYK, LDB2, SSR3, SLITRK5, PPP3R2, SMPD4, MITF, MOK, MPZ, TMEM123, ASPHD2, DNAL4, SPX, PFKFB3, NELFA, CELF2, ZBTB4, ZNF48, PEX5L, FBN1, SRF, PKD2L1, FBN2, SLC26A7, ITPRIPL2, FBXL7, SERPINB7, CELF1, MTPN, TLN1, KCNJ12, ENTPD7, SYT9, FAM13A, HOXA9, AOX1, LDLRAP1, USP26, LIN7A, RUFY3, NECAP2, ZNF469, GRM5, SIMC1, TMEM86A, STX5, CALU, CDHR3, LANCL2, PDE11A, LRP1B, POU2F1, CFL1, NEXMIF, POLE4, ALG6, RAI14, GPM6A, BCL11A, CTXN2, TRHDE, TYRO3, SEPTIN4, ABHD5, KLF5, ZBBX, HYCC2, ZSWIM5, RBPJ, MACC1, ZNF385A, GXYLT1, PDE1C, SLC5A11, CAP1, LARS2, EFNA2, ELOVL4, DMXL1, ILDR2, TPM3, RBM39, MRPS2, VPS13C, ACVR1C, PCDH12, HELLS, ITGB3, SLITRK4, PDE8A, TVP23C-CDRT4, PDK1, ARL6IP1, COL4A1, IFT52, SLCO1C1, LRRC32, SPRYD4, WDFY3, SMURF2, IKBIP, ZC3H14, RANBP10, RCL1, GRM8, ATP2B3, IP6K1, RGPD6, TIMM17A, SRSF2, PCLO, TMEM8B, GPX6, CUX2, CFAP96, PHF21B, PRDM12, GIN1, YTHDF3, EEA1, TPSB2, LRRC28, CNOT9, SH3PXD2B, ZNF354A, UBE2J1, CBLN2, DNAJB1, RFC1, ZNF423, NUS1, PHTF2, PCDHGA9, ANKRD50, NAPG, LOXL4, PIK3C2A, KLRK1, TUBB1, PRPF39, SPRTN, SAP30L, DPP10, DCP1A
